Gene lists read by software from the paper's tables and supplementary files (Rummagene). Names were converted to human gene symbols, whatever the organism studied; row order is not kept.

Genes (812): TIMELESS, PRPF3, RACGAP1, MDM2, SON, SMG1, MZB1, SLU7, POLR2I, SYMPK, SF3B1, NDUFB8, HNRNPC, ETF1, IK, PRPF6, UBE2L3, RNGTT, IARS2, RPS15A, CCNA2, PRPF31, MED7, ZNHIT1, MYBL2, MPHOSPH6, ERH, RPS8, EIF4B, ACTL6A, LSM7, HUWE1, RPL24, CCND3, UBA52, PPP2CA, RUVBL1, DHX15, DTL, CCT4, RNPS1, POLE2, GPX4, SNRPD3, EIF3F, DDX17, PPIL2, KCNG4, PRPF4, MED30, NOL11, RPL3, HSPE1, RAD51, UTP14A, NRAS, RPL7, EBNA1BP2, CENPE, RPL14, GRK3, RPL12, RPL37, CENPC, UBE2I, DHX8, RCC1, BANF1, RPL23, COPA, POLR2D, PAF1, PRKAR1A, RBM22, ELOB, ANAPC4, EIF3M, NIFK, AAMP, HSPD1, EFCAB8, BTF3, RACK1, RPS27A, SF3B2, RPL32, CCN4, CCT7, CCNB3, EGFR, PDCD11, TXNL4A, LRRC45, LOC102724159, WDR82, AURKB, SNRPD2, PSMB5, METAP2, CDC37, RBMX, PSMD4, RBM25, XRCC5, RBBP4, SOD1, SNRNP200, SENP6, VPS4B, CNOT1, VARS1, SMARCA4, PLAGL1, DDX46, UBA2, SMARCA2, ATP6V1A, SF3A1, RPLP1, TAF10, PSMA6, UTP6, SMC4, DDX19A, RBM17, DDX56, TPX2, RPS3A, RPS21, RPL19, MSANTD3, SPATA32, WWP2, LSM4, CARS1, RPL13, WDR33, FTSJ3, RPSA, SNRPC, DYNC1H1, CHAF1A, ATP6AP1, URB1, POLR2K, NEDD1, MRPS22, DLG5, SGO1, GPN3, NUP85, DARS1, PHF5A, KIF11, CTNNB1, DNAJC19, SSBP1, EIF3D, DYNLRB1, RPS27, USP5, HSPA8, VCP, PPIE, UQCRC2, XRCC6, RAB6A, PPWD1, SMC1A, DCTN1, RPAP3, TTK, OLFML3, MPPED1, POLR2B, SREK1IP1, ACTB, DDX23, NCBP1, YY1, PSMB2, GEMIN5, ZFR, PIK3CA, KPNB1, PELP1, IPO7, MCM5, RPS13, UTP20, SEM1, TOPBP1, DDX10, CCNE1, COPS2, ACO2, DDX27, RANBP2, COPS8, POLR2C, MAD2L1, NUS1, SKP2, INCENP, SART3, DUT, RPLP0, NAA15, OIP5, HCFC1, PHB1, BUD31, SRSF2, POLE, VDAC1, RPL23A, PSMD12, PNPT1, IMMT, ATP5F1B, RPP38, EIF1AY, PUF60, URI1, TACC3, KRR1, RPAP1, NUP160, DHDDS, TUBGCP2, CFL1, DNTTIP2, ZNF266, ADGRG4, DHX38, RPS17, NHP2, VPS36, MASP1, CNGB1, CKMT1B, SIN3A, SNRPF, NACA, TOP2A, NLGN4X, PSMB1, RPS9, RBX1, WDR75, RBM19, EEF2, RPL18, ARF4, CDC45, CSNK1A1, NAT14, RPS29, WDR5, MCM2, RFC4, PRC1, DDB1, YAP1, COPB1, GNL2, ASH2L, ERCC2, NUP155, MED12, INO80, RPS25, WDR43, EIF2B5, PSMD14, NXT1, RPS19, VPS4A, NAA50, CENPW, SNRPE, DYNC1I2, COPS6, HNRNPU, EIF4G2, PCBP1, EIF4E, NOL6, SNRPB2, ECT2, PAFAH1B1, ELL, CHMP2A, MAF1, UBR4, PRUNE1, CHAF1B, CAD, HNRNPCL2, SART1, MAT2A, MED28, OGDH, RPF2, MCM7, MAK16, INTS11, ATP6V1B2, RFC1, SPC24, ACTR1A, ATPSCKMT, HSPA9, DHX9, CDC40, SNU13, COPS5, XAB2, TUBGCP3, RPL35A, MED8, RPP30, CDC23, SF3A2, RPN2, RALY, PRIM1, MRPL22, HSD17B10, SEC13, UXT, RPP40, RPL27A, PCNA, HAUS1, NUP93, NEDD8, MED14, NUTF2, TPR, CAPZB, RPL9, KANSL1, KARS1, KRAS, UBA1, RPL37A, DDX18, SNW1, EIF4A2, SCAP, AHCTF1, WARS1, ITGAV, BUB3, ATP5F1A, NOC4L, ERBB3, RFC5, FERMT2, SKP1, TUBB, CCT3, SF3B3, PRPF18, USP39, EIF3G, POLA1, CCT2, SCD, ORC1, BCCIP, RPL35, MAU2, GNL3, SUPT16H, MPHOSPH10, COPS3, WRN, RPS6, PLK1, PPP2R1A, RPS12, RPS24, NOP2, MRPL40, MTREX, ADSL, PSMC3, NSL1, SNRNP70, EIF3B, ABCE1, SRP54, BDH1, TONSL, PRPF38A, RPS28, ACTG2, IARS1, KIF18A, CDC73, NELFE, MCM3AP, CLP1, U2AF2, EIF2B3, ABCB7, RBM39, LRIT1, RPS18, CLSPN, WDR74, TSLIG1, CRYL1, CDK6, SRSF3, RSL1D1, MTOR, SRSF7, GGPS1, SNRPG, GINS2, MYB, MDM4, MYADML2, EIF2B1, PSMC4, AP2M1, BUB1B, DKC1, HNRNPM, RBMX2, TTC1, LCN10, TLN1, NLE1, ARIH1, ANKRD17, WDR46, CHD4, SMC5, ZC3H18, POLR2J2, WDR3, WDR1, PTPN23, PSMD1, FBXO5, IL34, PSMB4, PSMA4, RPL18A, TMEM70, PPP1R12A, HDX, SMC3, RUVBL2, XPO1, CDC16, GAK, RPL15, CCT8, GINS4, PSMB7, ISG20, PTP4A1, EIF3E, NFS1, COPG1, INTS7, EIF4G1, CEP192, PSMC1, BIRC5, NAA10, RPS7, PSMD2, SMNDC1, RPL22L1, DNM2, MORF4L2, PRPF19, TRRAP, TEAD1, EIF3A, EIF6, CSE1L, PTCD3, DDX54, CCND1, EIF2S2, PAK1IP1, PSMB3, RAD21, POLR2G, PSMC2, FAU, KAT8, NCBP2, EIF4A1, EIF2B2, MFAP1, GRM3, PSMA5, CTR9, SUPT5H, SMARCB1, HTATSF1, RINT1, GNL3L, HNRNPL, CHEK1, RNF20, ATP1A1, TIMM10, CDK11B, RPL11, HAUS6, UTP18, RPS11, TUBA1B, BCLAF1, CCDC154, PSMB6, AMER1, NUP88, XRRA1, ADAR, WDR36, INTS9, VPS25, UBB, EIF2S1, RPL34, RPL7A, U2SURP, RPL38, PSMA1, PHB2, LSM5, NUP205, POLR2A, TIMM44, RPA3, SFPQ, SUPT6H, RPS16, DDX47, MED19, RPA2, FOXA3, EIF3H, EFTUD2, RPL27, ATR, AFG3L2, PSMD13, RPS10, SMU1, EP400, PSMD11, CENPT, THOC3, GSPT1, RAC1, ABHD12, MIS18BP1, FIP1L1, USP8, NUP133, MED6, SRPRA, CLTC, NOC2L, USPL1, BCL2L1, RPL4, PANK3, RPL36, RBM42, PABPN1, NAT10, MMS22L, PMPCB, RPS15, TSR2, BRAF, TSG101, NDRG4, WDR12, SOX10, ZC3H13, SKA2, PSMG1, MRPL38, TRA2B, TCP1, RRM2, NXF1, PRMT5, EIF5A, SNN, BRD4, CDK4, TFIP11, RPS3, DHPS, RGPD3, PSMA3, DDX41, SF3B4, SRSF11, OLFM4, SNRNP27, RARS1, CEBPZ, CDC5L, HEATR1, DDX39B, UBL5, RRP9, NAPA, ILF3, COPS4, RPLP2, PSMA2, FOXA1, TYMS, RPL5, TUFM, PPP1R7, NUP58, TAF1, NUCLEOLIN, NOP53, EIF2S3, HAUS3, TMEM170B, PNN, USP7, CIT, EIF4A3, POPDC3, RPL10, CDK1, LSM6, PLRG1, TBL3, MAX, NELFA, ATAD3B, SNRPB, RPS14, SF3B5, LTV1, SMC2, SPC25, RPS5, WDR70, HAUS2, EXOSC9, MED1, SSRP1, POLR2E, MED11, RTF1, POLD1, ATP2A2, GBF1, CRNKL1, CDK2, GAR1, GAPDH, RPL10A, NDUFAB1, SKIC8, WBP11, CTNNBL1, SNRNP25, CMPK1, SUPV3L1, GPS1, PPP1CB, ANAPC1, TRAPPC8, CCNK, MRTO4, OGT, CDC7, POLR2F, EIF2B4, DDX21, RRM1, RPA1, PRPF8, ALYREF, FBL, TOP1, ATP6V0C, SEC61A1, MASTL, CPSF3, PSMC5, EWSR1, NOL8, GRPEL1, CLNS1A, SMARCA5, PTPN11, CCT6A, TOMM40, MED20, PSMA7, PSMD7, UROD, ISY1, INTS4, COPZ1, PFDN2, SNRPD1, RPL31, SF3B6, H2AZ2, TBCE, PNO1, UBC, CDC27, TCERG1, KIF23, ATP5PD, POLR2J, NIP7, ANAPC5, MDN1, MFAP2, EIF3I, KNL1, RPS26, UTP4, ACLY, SOD2, DDX49, SRRT, OR4K17, ATP5F1C, RPL6, RAE1, ZNF207, PRMT1, OR2T11, POLR1B, EEF1A1, DLST, SRRM2, DNM1L, VPS28, CWC22, CASP8AP2, COPB2, PSMC6, TFRC, DCAF1, SRSF1, RPL8, FUBP1, PRP4K, LONP1, RAN, CHML, SEH1L, NUP214, CDK11A, POLR2L, UTP15, DNAJA3, CPSF1, NUF2, AQR, AP2S1, EIF5B, BOP1, NSF, MIS18A, GTF3C3, CKAP5, RRS1, TXN, ACTG1, PSMD6, NUP98, GATA3, PSMD3, ALDOA, ATP6V0D1, HNRNPK, TCOF1, PPP6C, ARCN1, EEF1G, TFDP1, RPL26, NUP54, SRBD1, LSM3, WEE1, MCM6, ISCU, RPS4X, RTRAF, NOL7, OXA1L
Column: 41467_2024_55300_MOESM8_ESM.xlsx-Fig_1b-Figure_1b

Paper: PMC11697083
